Paper: PMC12383713
Gene lists read by software from the paper's tables and supplementary files (Rummagene). Names were converted to human gene symbols, whatever the organism studied; row order is not kept.

Column: biomedicines-13-01937.nxml-Table_1-Gene
Genes (5): SOX3, BTK, GHRHR, GHSR, GH1

Column: biomedicines-13-01937.nxml-Table_2-Gene
Genes (32): FGFR1, CDON, EIF2S3, LHX3, ALMS1, POU1F1, ARNT2, IGSF1, NR0B1, PITX2, TCF7L1, GLI2, GLI3, LHX4, OTX2, IFT172, KCNQ1, L1CAM, SOX2, HMGA2, RNPC3, PROKR2, ROBO1, HESX1, ZBTB20, SOX3, FGF8, PROP1, LAMB2, MAGEL2, RAX, TBC1D32

Column: biomedicines-13-01937.nxml-Table_3-Gene
Genes (6): IL2RG, IKBKB, STAT5B, STAT3, GHR, PIK3R1

Column: biomedicines-13-01937.nxml-Table_4-Gene
Genes (6): STC2, IGFALS, PAPPA2, IGF2, IGF1R, IGF1
